Paper: PMC10146558
Source: Rummagene, which extracts columns of genes from supplementary tables. Genes are given as human symbols even where the study used another organism, and not in the table's order.

Column: pharmaceutics-15-01314.nxml--CYP450_Form
Caption: human liver microsomes and concentrations of individual substrates in reaction mixtures are shown in **Table 1**  Summary of the cytochrome P450 enzyme assay conditionsCYP1A2CYP2A6CYP2B6CYP2C8CYP2C9CYP2C19CYP2D6CYP2E1CYP3A4/5CYP3A4
Genes (9): CYP1A2, CYP2C9, CYP2A6, CYP2D6, CYP2E1, CYP2C8, CYP2B6, CYP3A4, CYP2C19
